Paper: PMC10240669
Gene lists read by software from the paper's tables and supplementary files (Rummagene). Names were converted to human gene symbols, whatever the organism studied; row order is not kept.

Column: jcav14p1427.nxml--Gene
Caption: levels of differentially expressed autophagy-related genes were extracted. Genes with p<0.05 and absolute fold change>**2**  Differentially expressed 39 autophagy-related genes in NSCLCDLC1NRG3NLRC4DAPK2MAP1LC3CCCL2HSPB8FOSPPP1R15AGRID1DRAM1PRKCQDAPK1ITPR1ATG4DBAK1DDIT3EIF4G1IFNGHDAC1P4HBFADDEGFRPARP1ATICSPHK1BNIP3TP73IKBKEPTK6ATG9BTMEM74GAPDHITGB4EIF4EBP1NKX2-3CDKN2ABIRC5TP63
Genes (39): CDKN2A BIRC5 PTK6 NKX2-3 FADD PPP1R15A ATG4D P4HB EGFR ATG9B DAPK2 FOS PARP1 MAP1LC3C DAPK1 ITPR1 ITGB4 BAK1 TP73 CCL2 SPHK1 NLRC4 IFNG PRKCQ NRG3 GRID1 HSPB8 DLC1 TMEM74 EIF4G1 DRAM1 IKBKE GAPDH DDIT3 HDAC1 BNIP3 ATIC EIF4EBP1 TP63
